Paper: PMC12125402
Gene lists read by software from the paper's tables and supplementary files (Rummagene). Names were converted to human gene symbols, whatever the organism studied; row order is not kept.

Column: 41598_2025_Article_1357.nxml-Table_2-Gene_symbol
Genes (59): A2M, ABCG2, ACOX2, ACTA2, APEX1, AURKA, BAG3, CALR, CAV1, CCN2, CDK4, CPE, CXCL12, CYP1B1, DUSP1, EGR1, EMP3, EPHX1, FASN, FOSL1, FOXO3, G6PD, GCLM, GHR, GSN, HDAC4, HGF, HMGA2, HSPA5, ID2, IGF1, IGFBP5, JAM3, JUN, LDLR, MAOB, MYC, NGF, NGFR, PALLD, PAQR4, PCP4, PDGFRA, PKM, PLAU, RAC1, RGS2, SERPINF1, SPP1, SREBF1, TEK, TFRC, TGFB1I1, THBS1, TIMP2, TKT, TRIB3, TSPAN8, VIM

Column: 41598_2025_Article_1357.nxml-Table_3-MCC
Genes (15): CAV1, CCN2, CXCL12, EGR1, HGF, IGF1, JUN, MYC, NGF, PDGFRA, PLAU, SERPINF1, SPP1, THBS1, TIMP2

Column: 41598_2025_Article_1357.nxml-Table_3-MNC
Genes (14): CAV1, CCN2, CXCL12, EGR1, HGF, IGF1, JUN, MYC, NGF, PDGFRA, PLAU, SPP1, THBS1, VIM

Column: 41598_2025_Article_1357.nxml-Table_3-Degree; 41598_2025_Article_1357.nxml-Table_3-Closeness
Genes (14): CAV1, CCN2, CXCL12, EGR1, HGF, HSPA5, IGF1, JUN, MYC, PDGFRA, PLAU, SPP1, THBS1, VIM

Column: 41598_2025_Article_1357.nxml-Table_3-EPC
Genes (15): CAV1, CCN2, CXCL12, EGR1, HGF, IGF1, JUN, MYC, NGF, PDGFRA, PLAU, SPP1, THBS1, TIMP2, VIM

Column: 41598_2025_Article_1357.nxml-Table_3-Radiality
Genes (15): CAV1, CCN2, CXCL12, EGR1, HGF, HSPA5, IGF1, JUN, MYC, PDGFRA, PKM, PLAU, SPP1, THBS1, VIM

Column: 41598_2025_Article_1357.nxml-Table_3-Stress
Genes (14): BAG3, CAV1, CCN2, CDK4, CXCL12, EGR1, FASN, HSPA5, IGF1, JUN, MYC, PKM, THBS1, VIM
